Paper: PMC8312253
Gene lists read by software from the paper's tables and supplementary files (Rummagene). Names were converted to human gene symbols, whatever the organism studied; row order is not kept.

Column: copd-16-2165.nxml--Unnamed_0
Caption: with pre-β2 FEV1/FVC%, indicating higher relative mRNA abundance was correlated with lower lung function (**Table 5**)  Associations Between MC/Basophil mRNA Abundance and Clinical Characteristics in COPDTPSB2CPA3KITGATA2SOCS2ENO2GPR56HDCCombinatorial gene metric
Genes (8): TPSB2, CPA3, KIT, ADGRG1, ENO2, HDC, SOCS2, GATA2
